Source: Rummagene, which extracts columns of genes from supplementary tables. Genes are given as human symbols even where the study used another organism, and not in the table's order.

Genes (10): SORBS1 TAGLN LMOD1 MYH11 CNN1 SYNPO2 MYLK ACTG2 KCNMB1 PPP1R12B
Column: tcr-14-01-179.nxml-Table_7-DEmRNA

Genes (44): PLIN4 PGM5 MYLK RBM24 PRUNE2 ASB2 MAOB GALNT17 MAPK10 NFASC CAPN6 AR TMOD1 SLC22A3 SORBS1 KCNMB1 SLC24A3 HAND2 MYH11 LONRF2 DES ANPEP IRAG1 CES1 LMOD1 PPP1R12B ACTG2 SYNPO2 ADCY5 TAGLN LRRC15 HMCN2 PPP1R14A CNN1 PI15 JPH2 RASL12 FGF7 POPDC2 PLN SBSPON KCNH2 CHRDL2 AOC3
Column: tcr-14-01-179-supplementary.pdf-3-Ensemble_ID; tcr-14-01-179-supplementary.pdf-3-gene_name

Paper: PMC11833409
